Paper: PMC10912267 (part 2 of 2)
Source: Rummagene, which extracts columns of genes from supplementary tables. Genes are given as human symbols even where the study used another organism, and not in the table's order.

Column: 41523_2024_624_MOESM3_ESM.xlsx-RNAi_-_metabolic_assay-Unnamed_3
Genes (408): VSTM1, LCA5, MUCL3, FOXK2, NDRG1, CMYA5, APOBEC2, CMTM8, RTL10, GTPBP2, COPG2, ADORA2A, JADE3, TUBA3D, MRPS18C, LRP5, POLR1A, POLR2M, FOXO4, CYB561D1, SNAPC3, RHOT1, SMAD9, SELENOH, PUS3, NELFB, CA12, GRB7, GORASP1, IL1RAP, MIER1, ODAD2, CD1D, SLC6A1, CDK5RAP3, CETN1, DYM, NT5C3A, EOMES, ZNF280C, SCLT1, ATG7, PLXNA1, OR5I1, GCN1, LTO1, BHLHE22, MOGAT1, ORC5, ZCCHC24, ZNFX1, NIN, MUC2, OR1E1, IL1R1, TBC1D25, CAPZA2, ODAD1, ANKFY1, NUP188, ATP1B4, DDX56, THYN1, TBX1, ARV1, SLC28A3, B3GALT2, OAS2, CLEC4C, SBK1, H2AC8, CD300LD, NLRP4, UNG, DBP, ODF1, MRPS9, ZBTB3, SPNS1, OR56A1, DTD2, AGRN, NELL1, ZNF326, PPP1R14B, ASPHD1, HHATL, APOL1, LARP4, NUP50, TAF10, LRSAM1, ME1, SCGN, ARB2A, PEAK3, POC5, OPCML, RARRES2, SEMA5A, DAB1, CPM, GPD2, CASR, PTPN3, RRS1, CASKIN1, BCL11B, ATL1, MAN1C1, DOK2, SNRPD3, HLA-B, GPR63, STXBP5, NGLY1, SLITRK3, ITGA6, TYROBP, SLC10A7, GNG10, GNPTAB, TEX101, COIL, RPL36A, KIAA0825, WNT10B, NDUFS4, ZNF347, NDUFB1, CDCA7L, CCT3, PDCD11, HBD, DOK6, GABRB1, ABHD10, C2orf66, IL4, SLC16A2, PATE1, RNASET2, DNAJA4, CCDC180, RBM12B, TOP1MT, HYI, CYP4F8, LRATD1, NKD2, DMAC2, MTNR1A, CYP3A4, ATOH8, IGSF21, EBF3, BMS1, FOXP4, H2AZ2, LMBR1L, CUX2, MRPL17, DCDC2, HHEX, GALNT14, SERPINA5, SETD7, YIF1A, MLPH, NAP1L4, NPC1L1, KRT77, RERE, SSX2IP, RGMB, SMARCD2, GAR1, TM6SF1, TBCB, ATL2, BSPRY, OR2L13, KPNA6, ZC3H14, OSBPL3, PLPP4, TFAP2E, CER1, DNAJC12, DIABLO, FECH, SIDT1, KDM2B, MFN1, LBH, ASAP1, ETNK2, NIFK, HHLA1, MIS12, SEPTIN1, NFKB2, ZNF335, HP1BP3, UBAC1, FTL, KDM5D, CTPS2, MTMR1, HEMK2, MYO18A, ATP23, GSTO2, OTOR, TRIAP1, CBX5, C1QBP, MTCH1, SERPINA3, RANBP3, KCNQ2, TNFRSF13B, LRRC70, HEATR1, IRS4, KLRC1, PCDHGA4, MAPK8IP1, NIP7, EXOSC2, BCL10, UGT1A4, NOC4L, PIP5KL1, TIMELESS, PRUNE1, RPL35A, UTP20, ZRANB2, GLO1, SLIT1, WNT4, PRMT5, AIDA, VTI1B, RNASE8, C12orf60, TREX1, TGFBR2, KLK8, ATP11C, OVCH1, PIP5K1C, UBE2D3, AASS, AFMID, IL1A, WNT3, FAM81B, FRRS1L, GP9, ITLN1, XIAP, C3orf52, CD207, TADA2B, OR2D3, ACTR8, CUL4A, WNT1, SERTAD3, GOLGA4, CMC2, EMP3, NOL3, FLRT2, ZNF518A, MYO1H, MFAP3, TXNDC9, CARD11, KCNV2, ASPN, RNF168, AK7, RPL7A, TAF11, AP2A2, SCAMP1, CA5B, ULK4, RGS13, CDK19, F7, KRT10, SPATA4, DRD5, MICALL1, BAZ2B, RUBCNL, NMBR, MRPL15, CPNE9, SLC39A13, PAPOLB, PHLDA2, ALDH16A1, ZBTB9, LDLR, CHRNB3, PTDSS2, NLN, CBR3, RIMOC1, CDC42BPA, GBP4, MRPL42, GNA15, PHF21A, TRADD, LARGE2, ADGRF1, PYROXD2, GPR17, ID1, GPCPD1, RRBP1, PEX16, PIN4, SMIM14, PTGDR2, APOL4, BTN3A2, KRT84, TMEM147, SPON1, GALNT1, ADAM10, SPARCL1, LRRC31, EPB42, MBD2, HOMER1, OSBPL6, MREG, HSPB7, TSPAN11, TRH, CRISP1, ENY2, SLC25A5, GRM2, GDF10, LINGO4, XYLB, CHCHD3, CYP26B1, NKX2-3, PTPRZ1, ZNF160, SYNJ1, SEC61B, CCT6B, NCLN, SURF2, SKIC3, TOMM70, FYCO1, PCED1B, COMMD8, DEPDC4, MORN3, ASNSD1, SDC2, GSTA2, TFAP2B, MRGPRX1, DDX10, PAQR4, CAPG, SNAP25, CRLF1, F10, TM4SF4, GCM2, A4GALT, NUP210L, CCDC178, CHRM5, SLC38A9, NUP88, FSCB, MAGOH, AHR, PTCHD1, NOXRED1, SYT2, CFAP65, AGGF1, INO80, LARP1B, MAP7, EIF4G3, TRIT1, GDAP2, TJP3, TPSG1, SLC12A7

Column: 41523_2024_624_MOESM3_ESM.xlsx-RNAi_-_metabolic_assay-Unnamed_9
Genes (568): RNF148, VGLL4, TLE5, G6PC3, GCNT2, TSTD2, DSP, CDON, LRRC32, DCUN1D3, PCDH12, SEC61A1, NOXA1, OR9Q2, TIMCC, PNKP, MARCHF6, RAPGEF2, FGA, ISM2, ERI2, KSR1, ATXN10, EIF2B4, PPP1R15B, PLEKHO1, TJP2, MS4A4A, RPS15, TDRD6, MS4A1, MIB1, EDARADD, RAMAC, THBS4, SPACA1, DRC4, CENPC, TMF1, SPAG7, SHANK1, ELP4, BEST4, CFAP53, FBXO39, CDH11, PRKAR1B, TAAR6, ECM2, SH2D2A, ZNF8, OR6A2, PITPNM1, TLR2, EDA2R, PCGF6, LRAT, STRBP, BRINP3, BMF, TP53I11, NLRP1, HIVEP3, C15orf61, NAP1L3, ELF4, KANTR, RAP1GAP, ZNF480, GABRG2, NLRP11, RUFY3, SCRN3, DDIT4, CCDC172, PROKR1, ZBTB46, TMEM106C, KRABD3, RGS19, SLC43A1, IL4R, UACA, DPH5, KDM8, HDHD5, STRADA, KHDRBS2, PTPRN, NOX1, BACE1, PCDHGC5, NPFFR2, PTP4A1, MTR, POLL, CYP20A1, PDPK1, KRT2, WRAP53, NUBP1, SDSL, GPR52, MMP23B, RAB9A, TOX2, GSTA4, ANTXR1, LIN7C, GARS1, TAC1, IFT70A, IMMT, SLC25A38, DNAJB14, TRIM52, PNMA5, SLC16A3, CCNA1, DEGS2, SLC35D3, FUNDC2, BTLA, UROC1, POGZ, C11orf24, PRKCZ, MRPS35, LSM7, DAZL, MAP7D2, UGT1A3, C14orf39, SSUH2, DNASE1L1, SLC37A4, FCRL2, TET2, CHRAC1, MYH8, CEP350, SKA3, PLB1, ZNHIT6, TIMM8B, ZNF546, NUDCD3, RLN1, DCTN4, CPEB4, DAPK1, DIAPH2, PIGT, SLC25A26, PYGM, CRAMP1, ARMCX5-GPRASP2, RINL, SPATA13, HYAL2, LILRA6, ABCA7, NEK11, GIMAP1-GIMAP5, ZNF217, ZNF286A, PHLDA3, METTL4, NDST2, F2RL2, ZFYVE19, SMTN, PDCD7, EID2B, KIAA0586, AQP1, POU5F2, DEPDC1, PRRC2C, SLFN11, GPC3, HTR2C, HMGCL, PLEKHG1, FTCD, C21orf91, GNE, PLEKHG2, BTN3A1, NTMT1, LY6G5B, SYDE1, STK39, ADAD1, PRR14L, GPR158, SLC6A19, CHST8, TCHP, LTBP1, IRF5, RGS2, C5orf47, NKAIN1, BORCS5, ZNF223, PLEKHH2, FOXA3, DUSP16, CCT8, SKA2, CFAP299, CENPM, MTMR6, CDH26, TEX264, SRRM2, PLA2G1B, CDK8, EPPIN, NDC80, EXOC1, ZWINT, ATMIN, APOC3, HERC2, DNAH5, HPS3, UBALD2, PCCB, LRRIQ3, PMFBP1, RANGRF, AP1M2, FUT6, SLC25A42, NFIL3, ADPGK, CLASP2, LAMC3, ALDH7A1, CATSPERT, CENPI, F2, IFIT1, ALPL, NOD1, CCDC112, RPEL1, TSNAXIP1, PHF3, MCOLN1, C1orf174, PPP1R14C, VPS18, ZMAT3, ZFYVE28, NIT2, TAAR9, IL13, GTF2E2, ATP2B3, CYYR1, CCDC73, CHCHD2, SHOX, RASIP1, SHROOM3, FAT4, PREB, TIAM1, IFNA21, USP2, IQSEC1, RELN, LCLAT1, TGS1, MFAP4, MRM3, ZMYM1, CLCNKA, DCAF10, DAPK2, BEX5, TMEM167B, CTDSPL2, TMEM169, DCUN1D5, CARMIL2, UBA5, ZNF354A, CENPT, FAM161B, KRT20, LMX1B, TRAPPC8, NUAK2, STMN2, RFPL3, PHOX2B, PKD1L3, FAP, WDR89, HSD3B2, ZFP1, RANBP3L, AKIRIN1, PEX7, RORB, TMEM8B, ADAM32, C12orf43, ZMAT5, SLC25A18, LZIC, SERPINA4, NACC1, EIF1, STOML3, EIF2B2, UBE2Q1, TCEAL5, SOX11, F13B, CD80, TNIP2, TSKS, PABPC5, TNFRSF17, CERS6, MANF, UNC5CL, DGKZ, DNTTIP1, GATA3, ZNF445, PLCXD1, GRM8, UBN2, MKRN1, TAS2R46, ZSCAN9, CPNE4, MAT1A, B3GAT1, GFPT1, MRPS18B, DNAJC7, DDX17, HNRNPH2, FGF10, MOB3A, DNHD1, APLP2, USP47, CMIP, NFXL1, DRC5, ZSWIM1, TAAR1, LAG3, ANKMY2, DNAJC8, TMEFF2, LSAMP, ZBBX, RHEB, FAM241A, PVALB, WDR45, UNC119, CRYBG1, NT5DC1, NACAD, CALHM1, TMEM208, VCF1, KCNA1, HYAL1, CHERP, ANKRD17, HPF1, BZW2, GPR6, BAIAP3, GPR137, GRN, HMGXB3, PCDHA9, SEMA4G, OR10G2, SLFNL1, IFIT1B, NPAT, RNF170, IFIT2, NCAPH, GFM2, APOC1, CALHM5, RP1L1, TCP1, ENTPD1, PXK, NDRG4, CCDC28A, TRPM2, CST11, ESR1, PCNX2, OR8U9, RTN4IP1, EARS2, VSIG1, CCHCR1, FAM20B, GHR, RPS12, RER1, HACD4, MFSD12, OSTM1, FSCN2, SCO1, PPP3CC, ALG6, TSEN34, FSD1L, UBR1, DIRAS3, ST13, PROK2, CHI3L1, ASS1, SMTNL2, GPX2, DENND4B, GPR151, TOP6BL, PRR14, TRIB2, ZGRF1, PTPN2, TFAP2C, HIGD1A, ACBD4, ABI1, LIX1L, DAND5, THAP11, CRACR2B, GDAP1, KIF18A, DCAF16, GNPAT, C3orf38, ENOX1, OR1F1, CEACAM16, SKIL, MMP10, PVR, PROM1, TUBA3E, FN3KRP, PKP1, NKG7, SNAPC2, RPS6KA4, ANKRD29, ADH4, TLR1, BOC, ABCC2, RUNDC3B, RNASE3, CLUL1, P4HTM, OR51V1, MROH8, IFNE, NDUFS2, TMC8, KRT71, KERA, IL33, NPEPPS, THOP1, FNDC7, ZBED11, ROBO1, BAZ1A, SAMD15, CCNH, ZNF485, USF3, UGT1A1, LEMD2, TNFSF13B, BCAM, PGM3, EPHB4, F9, C10orf71, CRTAC1, ELP5, ODR4, CLDN6, PPP1R3F, CNDP1, BNIP2, PPP1R3A, IL11RA, OSMR, ACD, SLC36A3, KRTAP13-3, GCC2, TOMM6, TNNT1, PPP3R1, AGO1, TK1, SNPH, PRDX2, FARSA, SLC18A1, SH2D3C, PPIAL4G, INSL4, POLM, RTP3, CIAO2B, DOCK7, TBC1D17, MT1E, CLTRN, PDE8A, ST6GAL2, RFX8, SOD2, SNW1, DXO, CA5A, RAG2, GSTM3, SLC46A2, N4BP2L2, SPATA20, MSRB1, TMED2, FGGY, NAA60, RNASE7, PCP4, FAT3, MORN5, NSL1, CEACAM20, CDC42EP2, KANSL1, TAS2R9, PSMB1, SCGB2A2, NLRP5, TENT4A, IFNA7, SLC26A9

Column: 41523_2024_624_MOESM3_ESM.xlsx-Gene_Expression_-_DNA_assay-Unnamed_3
Genes (869): PCDHB1, H4C5, ZNF527, EPB41L1, CIMIP2C, BEND3, IQCC, BPHL, ZNF79, GLS2, EFNA1, SPIN1, CTSV, PZP, EQTN, KCNQ1, EXD1, TXNDC16, CHRM4, EIF2AK2, PRUNE1, SLC38A8, ANKH, COBL, NEURL1B, MORN5, PFKFB2, ZNF765, HERC5, SIAH3, IL31, PLEKHG1, MTURN, C11orf97, FRMD1, LZTS3, FAM221A, BMP8A, ETS2, SDHAF1, HOOK1, FRAS1, CLDN3, ADARB2, THAP8, SLC35D3, MFAP5, LRRIQ4, TCEAL2, C1orf210, KCNH7, UGT1A7, LGALS9, CAGE1, SPPL2C, CLIC5, TSTD1, ACOT11, SH3GL3, KCNG3, REC8, MAN1C1, PI3, ST6GALNAC1, DLGAP3, KRTCAP2, TRIM49C, IMMP1L, ZNF420, COL4A3, IL5RA, CEBPG, PRAMEF26, STRBP, THAP9, PRAMEF11, AQP12A, PDYN, ZNF630, MT3, FGF9, FOLR1, MAL2, HPN, ACYP2, SPTAN1, OVOL2, HEPACAM2, PLEKHB1, POU5F1B, DERL3, SGPP2, ENTREP1, SMPDL3B, KCNK1, KRT35, KLHL14, GGT6, CARMIL1, CDH3, C1orf56, EGFL6, ZFR2, FXYD7, SKAP1, GPR27, LCN12, KCNB1, POP4, EIF4E3, SLIT1, NELL1, MYL11, SLC67A2, RMND5A, GNAL, DEFB107B, TMEM59, MAL, DPP10, MYO7B, MAP1LC3C, OR5I1, LYPD5, CEP76, CHN2, ZNF157, MYO5B, MCCD1, CHGA, GADD45G, RETREG1, ZFHX3, MED12L, KCNH6, URI1, SLC14A2, GAD2, TMOD1, SLC49A4, PPP1CB, NCOA7, RGS7BP, C3orf85, FANCL, RXFP3, KCNK15, EBP, AVPR1B, PRAMEF17, WNK3, CDH1, PGBD5, HECA, PRAMEF9, OR2T34, SGSM1, UGT8, ZNF322, C1QTNF7, LRRC1, ARHGEF37, CLDN9, LEUTX, RBM38, MSLN, VANGL2, RABGAP1L, MARVELD2, MTAP, C19orf47, C2orf92, CHRM5, CPEB3, PATJ, OCLN, YBX2, CXADR, SPTB, PNOC, PARM1, CDKN2A, TGM7, RPN1, WFDC11, HAUS5, ZNF260, NKAIN2, STON2, CYP26C1, RAPGEF4, HPSE, BMP7, KRTAP5-2, MORN3, GPC4, SENP2, H2BC1, FER1L5, NMU, HMGCS1, DEFB116, SMIM22, KIF1A, ZSCAN1, MUC1, KRT75, SORL1, ABLIM2, ZNF146, MYLK2, EPB41L4B, SIRT2, DYRK1B, RIT2, SAP25, CRACDL, RGCC, PAF1, SEMA4D, GHRH, GRIP1, DTX4, SP4, CYP8B1, SLC2A8, KCNB2, H3-3A, CHADL, AQP5, KLC4, IMPA2, HFM1, PRAMEF14, RIBC2, SLC6A5, FAM181A, ZNF525, YIPF7, RNF227, SPO11, GSTA5, ANO9, RAD9B, CSH1, KLK5, VWC2L, KIF19, MPPED1, WNK2, KLHL24, KLHDC2, PRR15, ATP4A, CLCNKB, CCER2, ADGRB2, WDR88, PRAMEF4, RAI2, BAG5, MAOB, ERBB4, SOX4, H2BC18, WFDC2, SIRT5, SPAG11A, KDM6A, UQCRFS1, CENPVL1, LHFPL4, TRIM29, CHMP1B, KRTAP13-1, NTF3, KBTBD12, RGR, MBOAT1, KRTAP5-4, OR4N2, KCNK16, MED29, LRRN1, CLDN6, DYDC1, FBN3, PPARGC1A, ASB12, RASSF10, ZNF181, IFI6, TMEM139, SHISA8, WFDC8, RNF183, GAREM1, RIMS2, ARR3, FABP12, SLC34A2, H4C15, FNBP1L, GRB7, SERTM1, ANKRD34B, BCAM, TTC13, CASTOR2, ENDOU, YPEL1, PARS2, CHODL, H2BC7, DYRK1A, INA, CATSPERE, MAGIX, PRDM13, FGF17, TPRN, SYNE2, ZBTB8A, H4C8, BTG2, KLHL35, FBLIM1, ZNF687, SYT10, PDE6A, HUNK, PRSS8, OR2L3, CEL, ST14, ZIC5, SBK1, ADAMTS8, MSI1, SPINT2, FOXO3, CYP21A2, LINGO2, CSHL1, ZFP3, HSD11B2, SMIM10L2A, PIPOX, CLNK, CCDC120, BMP6, KCNMB2, PCSK2, SEZ6, OR8U3, SALL3, C10orf67, RAB6B, ERICH5, PKP2, NRTN, MYBPC2, SUPT5H, CIROP, ISM2, MOB3B, KLK14, GLCCI1, SVOPL, HSF2BP, BCL2L11, OTUD1, GAL3ST2, IGFBP2, MACROD2, CDKN1C, PLXNA2, DEUP1, GPR12, KANK4, CNTNAP2, EPHB1, FBXO34, PPP1R1B, TEKT2, DYDC2, COL22A1, XK, PITHD1, NPTX1, SURF1, GRAMD2A, GAST, LILRB5, TMEM179, SOWAHA, ZNF436, HERC6, ADCY2, SLC27A2, UPK1B, AP3B2, LSM14A, APLP1, DPYSL5, FAM107A, ARHGEF33, NSUN7, ZMYND15, SLC2A7, ANO2, ATF3, KLF5, PRAMEF27, PKD1L3, CCDC187, CCDC177, REPS2, FDPS, SELENOV, CLDN16, CCKBR, SMIM10L2B, OR2T27, ATL1, MYCL, PSMB11, DPY30, NOL4, CBFA2T2, MGAM2, C2CD4B, KCNK13, MYH7, ESYT3, MYO3A, TFCP2L1, RHOU, DEFB105A, BSN, XCR1, CEP89, RHPN2, SPINT1, ZNF165, EID2, ELAVL3, IQCN, TIGD3, PRAMEF5, CPVL, SLC25A25, SMOC2, HOXD1, COL26A1, CLEC4M, RSAD2, SOWAHB, GDPD5, HACD2, TEX101, TMEM178A, VWA5B2, PPM1H, ITGA9, FAAH2, SOX1, SATL1, SH3GL2, IFITM1, GPR151, CFAP276, SCGB2B2, LCNL1, NUAK2, ASXL3, IGSF23, NHLRC1, TDRKH, CA6, LSR, GPATCH1, TUFT1, SYT17, KLK11, OSBPL2, CGN, BMP8B, MUC16, TNNC1, MARCHF6, SEMG1, H2AC1, MSH2, SLC9A4, PRAMEF15, ST6GAL2, KCNA1, FHIP1A, GPRIN2, PAIP2B, MPPE1, PODXL2, ELOVL7, KCNH8, MYL7, C1orf226, RPRM, BTNL3, ALKAL2, VTCN1, NPHS1, CCDC175, OR5H2, ASS1, SPOCK2, PRR18, AQP12B, ACTR1B, DUSP26, MRGPRX1, NPFFR1, GOLPH3L, ADAMTS17, DNAI2, PRKAA2, OR14I1, C10orf120, FBXW12, KCNK17, SCNM1, TMEM174, CSH2, RASSF9, HEY2, SLCO3A1, OR5H15, SUSD6, OR13F1, SPATA46, OR51A4, DHCR24, GH1, LY6G6D, TMTC1, MYH14, F11R, OR51A2, AGBL4, PRIMA1, FNDC10, NFKBID, GPR137C, NANOS2, TMEM260, DDC, LYSMD1, GCK, CILP, BICDL1, USP18, SMG7, ABHD16A, HSD3B1, DLX5, AIF1L, IL20RA, FRRS1L, TMEM125, SLC9A3, LBH, ZBTB8B, PELI1, DAPL1, SV2B, KRTAP5-3, FABP3, MSL2, HCN4, LAMP3, AADACL3, MX1, MAP3K19, FXYD6, TGM1, ZNF135, UNC79, EPB41L4A, KSR2, SHROOM3, DUSP8, ZNF784, MAGEF1, RBP7, TMEFF1, EPPIN, POLR2I, CAMK1D, PCSK1, C11orf52, STOX1, MMP15, LGALS14, FKBP6, XKR7, PDX1, INSM1, KRTAP5-1, FGF18, RASGEF1B, RIC3, DNAH3, STXBP5L, GPHRB, IRF9, MAP7D2, GLB1L2, FAAH, EMX1, SAV1, CDC42BPG, CACFD1, RAB25, C1orf198, SLC5A2, KDF1, GOLPH3, CEACAM20, PHF24, MFSD6, BTBD17, EMX2, SH3YL1, SORT1, SLPI, ENPP5, CCDC146, CAMSAP3, MAP3K21, CMPK2, KLHDC8A, EPCAM, SAXO5, CELF4, TRIM74, SAMD4B, GBP7, PRSS36, CCDC127, TSPAN6, IL17D, C2orf15, IFNLR1, CDKAL1, SCN2B, LMBRD2, ABLIM1, PHACTR4, ZNF565, BSPRY, EEF1AKMT4-ECE2, GARIN5A, OR5D13, ATP8A2, CXCL16, FOXI3, ECRG4, MCOLN3, EPHA10, MMP26, RAB11FIP4, WWC1, KLRG2, NPTX2, C6orf132, EPPIN-WFDC6, FOXO6, ACSL6, C1QL3, SLC26A5, AFDN, CCNE1, OGDHL, DSP, PNMA6F, H3C14, LGR6, TPD52, ATP11A, LRRC75A, PBX1, TMEM63C, IRF2BP2, BSX, H4C14, NPNT, ZNF845, EIF2AK3, PCSK1N, PRAMEF33, OR5D14, ZNF774, EIF3K, ZBTB44, AMOT, OFD1, KCNH5, CDKN2B, ACKR2, NEXMIF, KCNK5, PEPD, ZNF17, MAP7, TSHZ2, ZNF416, PRSS16, REEP1, RYR1, PLEKHG4B, COL4A4, SPRY3, BEX2, PRAMEF7, ST18, UCN3, DGKB, BRINP1, ETV7, POU4F1, MARCOL, LCN15, IL17A, LRRN2, SPATA45, RIMS4, ZNF664, SDK2, SLC27A6, VWA2, PRKCI, PLEKHA7, LARGE2, COX6B1, MOG, ENPP4, KLK6, PTGDS, MGAT3, PLEKHG6, GJA8, ZNF302, TMEM38A, SPAG11B, MAPK4, WDTC1, PKD2L1, RALGPS1, HS6ST1, LPL, B4GALNT3, GRK1, PIK3R3, SEPTIN3, ZNF667, CFAP65, WNT11, PRAMEF12, SC5D, BRME1, DLL4, H2BC21, ITGB8, CRB2, RNF186, TEX55, SLC6A12, DEFB104A, TFDP2, SSC4D, EPSTI1, CAMK2B, LEMD1, ZBTB7C, PRRG2, GARRE1, CLCNKA, ID4, USP1, GRP, NOS1AP, KRTAP5-5, NAXE, LANCL3, HNRNPCL3, OTULINL, MS4A8, ZDHHC13, CKB, FBXL16, CADPS, MS4A18, GPR6, PPP1R14D, DDX25, ANTXRL, IGSF9, STX19, BARX1, PRR19, CNKSR2, GNAT1, KLF11, KRT23, PLXNB1, PRAMEF2, CCDC85C, ZSCAN16, C6orf62, PRAMEF20, ACBD7, DLX6, RAB19, CADM4, TCERG1L, PPP1R36, NEO1, GALNT17, CNGA4, C16orf82, LGSN, MGAT4A, NUDT14, IGFBPL1, ILDR1, CRHR1, CD24, EPHB3, PRAMEF6, KRTAP4-3, GJA5, CASZ1, NMNAT2, DCAF11, CRYAB, EMID1, NPR1, SMC1B, SLC25A47, MYT1, H2BC17, SOX17, LY6G5C, FHDC1, UBE2QL1, H2BC11, OR51V1, SBSPON, C11orf16, RASAL1, KAT14, ERG28, LY6G6C, ZBP1, H2BC9, ZNF766, CDH22, TMPRSS3, SPON1

Column: 41523_2024_624_MOESM3_ESM.xlsx-Gene_Expression_-_DNA_assay-Unnamed_9
Genes (128): RILPL2, APOBEC3D, DNAJC17, RSAD1, PDCD11, ZMAT5, TRPV2, RPS23, PIP4P2, ANTXR2, SLK, PES1, PPRC1, RIN1, IMPDH2, TUBGCP2, EIF4A1, XYLT2, PRDX3, FHOD1, LRRK2, CUTC, SFXN3, ABRAXAS1, SEMA6B, ITPRIP, SNU13, POLG2, NOB1, ZCCHC9, VPS4A, IL31RA, ARL2, UBB, CALCOCO2, IKBIP, SLC4A7, FLYWCH1, EID1, EXOSC1, MOB3A, NIP7, MRPL27, TMEM106A, SACS, TNFRSF10B, TRERF1, WDFY2, CCDC200, ATIC, HGS, DOCK10, PLIN3, ITGA5, FAH, NAP1L1, CDK6, RAC2, TANGO6, EME1, SLC25A37, INTS2, SPAG9, MMS19, ELK3, CD68, DPP9, EEF1AKMT3, RGS10, BAG3, MLKL, RB1, SH2B3, PPP1R18, EEF2, F2R, CSKMT, RPL4, COL27A1, GLUD1, KLHL17, TFPI, STN1, FRMD6, EIF2AK4, PIGB, FOSL1, NME2, RSL24D1, RPSA, SLC25A32, SPHK1, NSMAF, MPG, IFFO1, SAPCD1, NAV3, RMDN1, RABGGTB, ATP8B3, PPP1R9B, PGAM1, SPATA20, CCND1, GANC, SP140L, RABEPK, MRPL43, DYRK4, INPP5A, RPS2, STEAP3, C11orf68, TGFB1, LGALS1, NOC3L, STX10, EML3, ANKRD13D, GSTO1, DRAP1, CEP290, CCDC85B, MYEOV, NLE1, LACTB, EMP3, THOC5

Column: 41523_2024_624_MOESM3_ESM.xlsx-Gene_Copy_Number_-_DNA_assay-label
Genes (807): WDR13, FAAH2, TREX2, MAP4K1, SLC35G1, TFE3, ALAS2, POLR3C, NSDHL, GOLGA8B, SCG5, AFAP1L2, PAK4, CFAP58, ZNF30, DENND10, ERCC6L, GPR42, NPS, RPS4X, WBP1L, ARL3, TSPYL2, CXorf49, PAGE3, ARR3, TRO, SEMA4A, PLP2, SSX3, BLVRB, ACTN4, SFXN2, SERTAD3, ANKRD1, USP27X, GOT1, SAMD4B, DNMBP, HAUS5, OVOL3, CASP7, SLC68A1, ZNF567, CD22, USP17L8, TBC1D25, FOXO4, ERAS, PAIP1, FAM236A, SORCS3, MED14, GPAM, HAUS7, PNMA3, EXOSC1, FAM47B, APLP1, CRTAC1, SFXN3, ITPRIP, KRABD4, SLC7A10, OTC, MAGED2, LSM14A, GLOD5, USF2, ACSM6, ZNF81, SPANXN5, TLL2, CEBPA, ZNF705B, MYOF, CCER2, TRIM8, GAGE2C, FAS, NDP, LAS1L, FSIP1, C19orf33, GAGE2A, KDM5C, CCDC22, RBM3, CPEB3, PLEKHG2, ITGA10, HAMP, KIF4A, XAGE2, P2RY10, PGAM1, BMP15, DMBT1, GSTO1, DEFB106A, HMX2, ZFP14, ZNF146, DUSP21, NALF2, MAOA, KATNBL1, RIT1, LIPJ, TNKS2, KCNIP2, ABLIM1, DLL3, RYR3, HSPB6, MEX3A, NBDY, VCF2, YIPF6, KCNK6, STAMBPL1, ZNF302, IGBP1, LEUTX, DGKK, PCSK1N, TIMM17B, CHST15, EHD4, ZNF536, EBF3, LPAR4, AVPI1, ZNF182, ALKBH6, CALHM1, NLGN3, TMEM82, NOP10, GSTO2, ZNF529, XK, HHEX, AWAT1, SNURF, BLNK, UBTD1, P2RY4, CLRN3, ACP7, AS3MT, AKT2, TMCO5A, ANKRD22, PRG4, INA, ZNF181, MPC1L, APOE, NONO, KLF13, TBX22, RGS10, OCA2, PAGE2B, GPR82, EFNB1, PANK1, HMGN5, MRPS12, MAGEE1, ZNF565, GPR34, SERTAD1, GPR176, PBDC1, NNT, ATP10A, SLC7A9, MTMR10, RBM8A, C19orf47, RHPN2, PIAS3, PLD3, PTPRE, SEC23IP, FAM156B, C19orf12, SSX1, FCGBP, CHRNA7, GARRE1, GABRB3, TMEM47, SPRED3, SPACA5B, TOMM40, FRA10AC1, NEURL1, CNNM1, EBP, CYBB, SELENOV, PRLHR, ABRAXAS2, OPHN1, TCF7L2, TRUB1, HUWE1, FAM53B, DMKN, SYNE4, RAB25, XAGE1A, HABP2, IKZF5, PITX3, LOXL4, JAKMIP3, LIPM, SLC16A2, TSLIG3C, IFNLR1, EDA, DYNLT3, IL22RA1, ZDHHC6, ATOSA, SBSN, GPKOW, C10orf90, GOLGA7B, SHROOM4, ARHGEF2, APEX2, NPAP1, C10orf62, DGAT2L6, MAG, FAM47C, GABRG3, FBL, WNK3, CACNA1F, PABPC1L2A, FFAR1, CYP26A1, SHKBP1, CASK, RAB41, SARS2, TBCB, MED29, XAGE5, EZHIP, PDCD2L, FBXW4, PEX11B, CLCNKB, SH3PXD2A, PLEKHF1, TLX1, RNLS, LDB3, PLPP4, HTR7, NDUFB8, MID1IP1, ARHGAP19, ZNF546, FBLIM1, TRPM1, TWNK, NECTIN2, GAGE12J, ZNF790, DOCK1, OGA, WAS, FOXI2, SUFU, OTUD7A, RGS9BP, SORCS1, ENTPD1, KMT2B, SMC1A, HIPK4, URI1, PAGE2, TMEM147, BCOR, CXorf65, PSD, TAF9B, HNRNPL, IFNL2, FFAR3, SIPA1L3, IFNL1, OPALIN, PCGF6, SLC16A12, ZFP82, CDKN2A, LBX1, TDRD12, TEX11, C10orf95, SDHAF1, CLIP3, LGI1, PSMC4, GPR26, OAT, UBE3A, SNX12, COL17A1, NFKBIB, LGALS14, PLEKHS1, RASGRP4, CPXM2, USP9X, WDR88, OPN4, OTUD6A, CYSLTR1, CACUL1, CALHM3, CXCR3, CHIC1, PYROXD2, TIAL1, NHLRC2, ZC3H12B, ZNF566, TSHZ3, ANKRD34A, PORCN, TPR, GGN, PNMA5, HDAC6, HJV, KDM6A, LAMTOR2, CLCNKA, TCERG1L, H2AP, HELLS, PPP1R3C, ZNF345, CPN1, SHTN1, SFRP5, ADIRF, GFRA1, FBXL15, DDX3X, SLC35A2, CUTC, TBC1D12, NFKB2, ZNF260, HCST, NUDT19, GLUD1, CC2D2B, PPP1R3F, CAPNS1, LPCAT4, UQCRFS1, EIF3K, DPY19L3, GSPT2, EID2B, IFIT1, MORN4, ABCC2, SLK, CYP2C9, U2AF1L4, GPR173, PAF1, PRR23D2, DMRTC1B, TYROBP, SRPX, NKX2-3, PRX, MAGEH1, GATA1, PDZD7, LGALS7B, RBM42, RXFP4, MAGEE2, UBQLN2, ZDHHC15, PPP2R2D, GRK5, EIF3A, GOLGA8N, FGD1, ACTC1, PPP1R2C, NEXMIF, PTGS2, CATSPERG, FGFBP3, SYTL5, CXorf49B, SSX7, PABPC1L2B, WTIP, CENPVL2, ARHGAP33, CYP2C19, KRTDAP, FXYD3, GDPD2, FAM25A, HOGA1, BORCS7, NYX, VTI1A, IFIT3, ITIH6, TIMM50, HDAC8, ZNF461, STARD8, PDLIM1, DEFB4A, SLC12A6, COX7A1, KIF20B, ZNF518A, CEBPG, FAM120C, GRAMD1A, PLCE1, VWA2, GOLGA8R, GOLGA8O, GON4L, COX15, SPIN3, GRIPAP1, HSPA12A, SHLD2, PSMD8, C5orf34, ZNF829, SFXN4, RINL, GCNA, SLC7A3, OTUD5, ARHGAP11B, CUEDC2, GAGE13, DEFB104A, OGT, SSX5, IQSEC2, ELOVL3, LGALS16, MAGED4, GAGE10, EID2, SLIT1, LSR, BLOC1S2, LIX1L, WDR62, IFIT5, KCTD15, ANKRD27, FAM236B, CDIN1, LRP3, ITGB1BP2, NUTM2D, SFR1, FRAT2, CHUK, VSTM2B, GAPDHS, TXNIP, TENT5D, NFKBID, ZMYM3, CCNE1, HPS6, PPRC1, CENPVL1, SNCG, CENPVL3, ATP6AP2, PJA1, SYP, R3HCC1L, PLA2G4F, FAM131C, FAM236C, GAGE1, MAGED4B, SPIN2A, ZNF382, SCGB2B2, FOXP3, GJD2, NPHS1, CCNJ, TSPAN7, LIPN, HIF1AN, ZNF850, PDCD5, NANOGP8, ANKRD2, WNT8B, EMC7, PDZD11, MARCHF5, PEPD, CCDC120, XAGE3, HSPB7, MAGIX, PFKFB1, GNL3L, NCCRP1, PI4K2A, SLC38A5, UBA2, IFNL3, ITM2A, GMFG, STN1, IFNL4, CLC, DEFB103A, SLF2, MYOM3, AVEN, ZNF630, TSR2, POLR3GL, SIRT2, INSYN2A, ENTPD7, CHRM5, USP17L3, NKX1-2, GANC, NT5C2, FAM156A, RTL3, FTSJ1, AR, ZNF770, LGALS7, LCOR, SLC25A28, PDE6C, ATP4A, ABCB7, VAX1, CCNB3, IL2RG, ZNF780A, MEIS2, FBXO27, ARHGAP11A, YIF1B, CYP17A1, PRRG1, ZDHHC16, RPS16, PQBP1, MAGED1, RPP30, ZCCHC13, VPS39, LGALS13, XAGE1B, CEP89, SYT11, HPSE2, GAGE4, RPGR, GABRA5, NUTM1, HPS1, GJB1, FAM236D, LANCL3, GAGE12E, FHIP2A, DMRTC1, RRP12, FXYD7, SPTBN4, CDKN2B, IGFLR1, MMS19, ACTR1A, NOLC1, RLIM, SSX2, SRARP, ALDH18A1, PRICKLE3, NBPF10, COX6B1, DYRK1B, SPAG11A, CEP55, ECH1, KAZALD1, ZC4H2, HPN, NHSL2, SCD, PHKA1, FXYD1, NAP1L2, PAGE5, GAGE12D, MTAP, CALHM2, FBXO17, POP4, GPATCH1, TAF1, MED12, SPRED1, FOXR2, SSX2B, FMN1, PROSER3, KCND1, MGMT, CH25H, UBQLN4, THAP8, FGF8, ZFYVE27, ZNF507, MATN1, MAOB, GPI, WDR11, MSN, ODR4, UPK1A, ENO4, HSD17B10, ZBTB32, KLF8, POLR2I, SEMA4G, CWF19L1, FRAT1, TMEM87A, CDX4, DIPK2B, ETV2, NRAP, IDE, SPIN2B, LRFN3, RBP4, MARVELD1, SSR2, GREM1, TAF5, LRFN1, RPEL1, ACTA2, PDCD11, CHRFAM7A, AQR, SEC31B, PSENEN, DEFB105A, ANKRD35, NOC3L, CITED1, HEPH, ZNF780B, PAX2, CNNM2, EIF2AK4, CLCN5, LZTS2, FFAR4, FXYD5, CAPN12, FUNDC1, NUDT17, KHDC4, CHST8, KIF11, ATP5MK, SCN1B, USP51, AQP12A, CYP2C18, DNTT, GAGE12C, EFHC2, VSIG4, PKD2L1, GAGE12B, ZNF599, SORBS1, PDC, GOLGA8K, MAP3K10, BNIP3, SLC25A44, FAAP24, MMRN2, PCGF5, NUDT10, PAGE1, DEFB107A, PNMA6A, NPM3, RTL5, TCTN3, EXOC6, LIN37, FAM187B, PIM2, EEF1AKMT2, PRODH2, WDR45, TMEM267, BMPR1A, RYR1, SUV39H1, PHF8, PRAF2, EMC4, DPH6, NUDT11, PIK3AP1, AKAP4, CXorf38, SH3BGRL, PRDX3, FAN1, SUPT5H, IFIT2, BTAF1, PAGE4, POLR2J3, ATRNL1, LGALS4, IFIT1B, ZNF792, CYP26C1, PLA2G4E, IRF2BP2, UPRT, EDA2R, DLG3, GAGE12H, ZFP36, CETN2, LMNA, MRPL43, DCLRE1A, BUB3, HECTD2, HMX3, NUTM2A, CYP2C8, SYCN, KIRREL2, PGBD4, RRAGB, AWAT2, SNRPN, FFAR2, TM9SF3, GBF1, GOLGA8A, LHPP, LIPA, ACADSB, CFAP43, SPACA5, LDB1, TAB3, ERLIN1, MKI67, LGI4, PIN4, SLC25A34, RIBC1
